Paper: PMC12819810
Gene lists read by software from the paper's tables and supplementary files (Rummagene). Names were converted to human gene symbols, whatever the organism studied; row order is not kept.

Column: Table1.xlsx-Sheet1-Unnamed_1
Genes (11): EPSTI1, IFI27, IFI35, IFI44L, IFIH1, IFIT3, IFITM1, IRF7, OAS3, RSAD2, TNFSF10
